Paper: PMC11208495
Source: Rummagene, which extracts columns of genes from supplementary tables. Genes are given as human symbols even where the study used another organism, and not in the table's order.

Column: Table_1.xlsx-lipid_metabolism_genes-Unnamed_1; Table_2.xlsx-S2-Table_S2_Differential_expression_analysis_of_372_lipid_metabolism-related_genes; Table_3.xlsx-S3-Table_S3_Results_of_univariate_and_multivariate_COX_analysis_of_lipid_metabolism-related_genes
Genes (372): ABHD16A, ACAA1, ACAA2, ACACA, ACACB, ACADL, ACADM, ACADS, ACADSB, ACADVL, ACAT1, ACAT2, ACER1, ACER2, ACER3, ACHE, ACOT1, ACOT2, ACOT4, ACOT7, ACOT8, ACOX1, ACOX2, ACOX3, ACSBG1, ACSBG2, ACSF3, ACSL1, ACSL3, ACSL4, ACSL5, ACSL6, ADH1A, ADH1B, ADH1C, ADH4, ADH5, ADH6, ADH7, ADPRM, AGK, AGPAT1, AGPAT2, AGPAT3, AGPAT4, AGPAT5, AGPS, AKR1A1, AKR1B1, AKR1B10, AKR1C1, AKR1C2, AKR1C3, AKR1C4, AKR1D1, ALDH1B1, ALDH2, ALDH3A2, ALDH7A1, ALDH9A1, ALOX12, ALOX12B, ALOX15, ALOX15B, ALOX5, ALOXE3, AMACR, ARSA, ASAH1, ASAH2, B4GALNT1, B4GALT5, B4GALT6, BAAT, CBR1, CBR3, CBR4, CDIPT, CDS1, CDS2, CEL, CEPT1, CERK, CERS1, CERS2, CERS3, CERS4, CERS5, CERS6, CH25H, CHAT, CHKA, CHKB, CHPT1, COMT, CPT1A, CPT1B, CPT1C, CPT2, CRLS1, CYP11A1, CYP11B1, CYP11B2, CYP17A1, CYP19A1, CYP1A1, CYP1A2, CYP1B1, CYP21A2, CYP24A1, CYP27A1, CYP27B1, CYP2B6, CYP2C19, CYP2C8, CYP2C9, CYP2E1, CYP2J2, CYP2R1, CYP2U1, CYP39A1, CYP3A4, CYP3A5, CYP3A7, CYP46A1, CYP4F2, CYP4F3, CYP4F8, CYP51A1, CYP7A1, CYP7B1, CYP8B1, DEGS1, DEGS2, DGAT1, DGAT2, DGKA, DGKB, DGKD, DGKE, DGKG, DGKH, DGKI, DGKK, DGKQ, DGKZ, DHCR24, DHCR7, DHRS11, EBP, ECHS1, ECI1, ECI2, EHHADH, ELOVL1, ELOVL2, ELOVL3, ELOVL4, ELOVL5, ELOVL6, ELOVL7, ENPP2, ENPP6, ENPP7, EPHX2, ETNK1, ETNK2, ETNPPL, FADS1, FADS2, FASN, FDFT1, GAL3ST1, GALC, GBA1, GBA2, GCDH, GDPD1, GDPD3, GGT1, GGT5, GK, GK2, GLA, GLB1, GLYCTK, GNPAT, GPAM, GPAT2, GPCPD1, GPD1, GPD1L, GPD2, GPX4, HADH, HADHA, HADHB, HEXA, HEXB, HPGD, HPGDS, HSD11B1, HSD11B1L, HSD11B2, HSD17B1, HSD17B11, HSD17B12, HSD17B2, HSD17B3, HSD17B4, HSD17B6, HSD17B7, HSD17B8, HSD3B1, HSD3B2, HSD3B7, JMJD7-PLA2G4B, KDSR, LBR, LCAT, LCLAT1, LIPA, LIPC, LIPF, LIPG, LPCAT1, LPCAT2, LPCAT3, LPCAT4, LPGAT1, LPIN1, LPIN2, LPIN3, LPL, LRTOMT, LSS, LTA4H, LTC4S, LYPLA1, LYPLA2, MBOAT1, MBOAT2, MBOAT7, MCAT, MECR, MGLL, MOGAT1, MOGAT2, MOGAT3, MSMO1, NEU1, NEU2, NEU3, NEU4, NSDHL, OLAH, OXSM, PAFAH1B1, PAFAH1B2, PAFAH1B3, PAFAH2, PCYT1A, PCYT1B, PCYT2, PEMT, PGS1, PHOSPHO1, PISD, PLA1A, PLA2G10, PLA2G12A, PLA2G12B, PLA2G15, PLA2G1B, PLA2G2A, PLA2G2C, PLA2G2D, PLA2G2E, PLA2G2F, PLA2G3, PLA2G4A, PLA2G4B, PLA2G4C, PLA2G4D, PLA2G4E, PLA2G4F, PLA2G5, PLA2G6, PLA2G7, PLB1, PLD1, PLD2, PLD3, PLD4, PNLIP, PNLIPRP1, PNLIPRP2, PNLIPRP3, PNPLA2, PNPLA3, PNPLA6, PNPLA7, PPT1, PPT2, PSAP, PSAPL1, PTDSS1, PTDSS2, PTGDS, PTGES, PTGES2, PTGES3, PTGIS, PTGR1, PTGR2, PTGS1, PTGS2, SC5D, SCD, SCD5, SCP2, SGMS1, SGMS2, SGPL1, SGPP1, SGPP2, SLC27A5, SMPD1, SMPD2, SMPD3, SMPD4, SOAT1, SOAT2, SPHK1, SPHK2, SPTLC1, SPTLC2, SPTLC3, SQLE, SRD5A1, SRD5A2, SRD5A3, STS, SULT1E1, SULT2B1, TBXAS1, TECR, THEM4, THEM5, TM7SF2, TMEM86B, UGCG, UGT1A1, UGT1A10, UGT1A3, UGT1A4, UGT1A5, UGT1A6, UGT1A7, UGT1A8, UGT1A9, UGT2A1, UGT2A2, UGT2A3, UGT2B10, UGT2B11, UGT2B15, UGT2B17, UGT2B28, UGT2B4, UGT2B7, UGT8

Column: Table_4.xlsx-Sheet1-Table_S4_Regression_coefficients_of_30_LMDPs_in_lasso_model
Genes (30): ACADM, ACADSB, ACAT1, ACHE, ADH1A, ADH1C, ADH4, AKR1D1, CDS1, CYP1A2, CYP21A2, CYP51A1, DGAT2, DGKZ, ECHS1, ELOVL2, EPHX2, ETNK2, HADH, HPGD, HSD17B3, HSD17B6, HSD3B1, OLAH, PLA2G2C, SPHK1, UGT1A1, UGT1A4, UGT2B4, UGT8
